Gene lists read by software from the paper's tables and supplementary files (Rummagene). Names were converted to human gene symbols, whatever the organism studied; row order is not kept.

Genes (39): MDM2, PML, STAT3, KRAS, S100A4, CTNNB1, CDKN2A, REL, TSC1, MLH1, CCND1, PIK3CA, FOS, MYB, AKT1, RUNX1, JUN, MET, CDKN1A, RAF1, MYC, TP53, SRC, EGF, CDH1, E2F1, KITLG, ROS1, CDKN3, RB1, TGFB1, NFKBIA, MCL1, PRKCA, VHL, SMAD4, RARA, CDKN2B, TP73
Column: DataSheet_1.docx-3-Gene_Symbol
Caption: (HER2) protein, vascular emboli, and TNM staging was provided as a supplementary data ( **Supplementary Table 1**)  Click here for additional data file

Paper: PMC8727587
